Source: Rummagene, which extracts columns of genes from supplementary tables. Genes are given as human symbols even where the study used another organism, and not in the table's order.

Genes (1576): A3GALT2, A4GALT, AACS, AADAT, AANAT, AASDHPPT, AASS, ABAT, ABHD14A-ACY1, ABO, ACAA1, ACAA2, ACACA, ACACB, ACAD8, ACADL, ACADM, ACADS, ACADSB, ACADVL, ACAT1, ACAT2, ACER1, ACER2, ACER3, ACHE, ACLY, ACMSD, ACO1, ACO2, ACOT1, ACOT12, ACOT2, ACOT4, ACOT7, ACOT8, ACOX1, ACOX2, ACOX3, ACP1, ACP2, ACP5, ACSBG1, ACSBG2, ACSF3, ACSL1, ACSL3, ACSL4, ACSL5, ACSL6, ACSM1, ACSM2A, ACSM2B, ACSM3, ACSM4, ACSM5, ACSM6, ACSS1, ACSS2, ACSS3, ACY1, ACYP1, ACYP2, ADA, ADA2, ADCY1, ADCY10, ADCY2, ADCY3, ADCY4, ADCY5, ADCY6, ADCY7, ADCY8, ADCY9, ADH1A, ADH1B, ADH1C, ADH4, ADH5, ADH6, ADH7, ADI1, ADK, ADO, ADPGK, ADPRM, ADSL, ADSS1, ADSS2, AFMID, AGA, AGK, AGL, AGMAT, AGPAT1, AGPAT2, AGPAT3, AGPAT4, AGPAT5, AGPS, AGXT, AGXT2, AHCY, AHCYL1, AHCYL2, AK1, AK2, AK3, AK4, AK5, AK6, AK7, AK8, AK9, AKR1A1, AKR1B1, AKR1B10, AKR1C1, AKR1C2, AKR1C3, AKR1C4, AKR1D1, AKR7A2, AKR7A3, ALAD, ALAS1, ALAS2, ALDH18A1, ALDH1A1, ALDH1A2, ALDH1A3, ALDH1B1, ALDH1L1, ALDH1L2, ALDH2, ALDH3A1, ALDH3A2, ALDH3B1, ALDH3B2, ALDH4A1, ALDH5A1, ALDH6A1, ALDH7A1, ALDH8A1, ALDH9A1, ALDOA, ALDOB, ALDOC, ALG1, ALG10, ALG10B, ALG11, ALG12, ALG13, ALG14, ALG2, ALG3, ALG5, ALG6, ALG8, ALG9, ALLC, ALOX12, ALOX12B, ALOX15, ALOX15B, ALOX5, ALPG, ALPI, ALPL, ALPP, AMACR, AMD1, AMDHD1, AMDHD2, AMPD1, AMPD2, AMPD3, AMT, AMY1A, AMY1B, AMY1C, AMY2A, AMY2B, ANPEP, AOC1, AOC2, AOC3, AOX1, APIP, APRT, ARG1, ARG2, ARSA, ARSB, ASAH1, ASAH2, ASH1L, ASL, ASMT, ASNS, ASPA, ASPDH, ASPNAT, ASS1, ATIC, ATP12A, ATP4A, ATP4B, ATP5F1A, ATP5F1B, ATP5F1C, ATP5F1D, ATP5F1E, ATP5MC1, ATP5MC2, ATP5MC3, ATP5ME, ATP5MF, ATP5MG, ATP5PB, ATP5PD, ATP5PF, ATP5PO, ATP6AP1, ATP6V0A1, ATP6V0A2, ATP6V0A4, ATP6V0B, ATP6V0C, ATP6V0D1, ATP6V0D2, ATP6V0E1, ATP6V0E2, ATP6V1A, ATP6V1B1, ATP6V1B2, ATP6V1C1, ATP6V1C2, ATP6V1D, ATP6V1E1, ATP6V1E2, ATP6V1F, ATP6V1G1, ATP6V1G2, ATP6V1G3, ATP6V1H, AUH, AWAT2, AZIN2, B3GALNT1, B3GALNT2, B3GALT1, B3GALT2, B3GALT4, B3GALT5, B3GALT6, B3GAT1, B3GAT2, B3GAT3, B3GLCT, B3GNT2, B3GNT3, B3GNT4, B3GNT5, B3GNT7, B4GALNT1, B4GALT1, B4GALT2, B4GALT3, B4GALT4, B4GALT6, B4GALT7, BAAT, BBOX1, BCAT1, BCAT2, BCKDHA, BCKDHB, BCO1, BDH1, BDH2, BHMT, BHMT2, BLVRA, BLVRB, BPGM, BPNT1, BPNT2, BST1, CA1, CA12, CA13, CA14, CA2, CA3, CA4, CA5A, CA5B, CA6, CA7, CA8, CA9, CAD, CAMKMT, CANT1, CARNS1, CAT, CBR1, CBR3, CBS, CD38, CDA, CDIPT, CDO1, CDS1, CDS2, CEL, CEPT1, CERK, CERS1, CERS2, CERS3, CERS4, CERS5, CERS6, CES1, CES2, CH25H, CHAC1, CHAC2, CHAT, CHDH, CHIA, CHIT1, CHKA, CHKB, CHPF, CHPF2, CHPT1, CHST1, CHST10, CHST11, CHST12, CHST13, CHST14, CHST15, CHST2, CHST3, CHST4, CHST6, CHST7, CHSY1, CHSY3, CKB, CKM, CKMT1A, CKMT1B, CKMT2, CMAS, CMPK1, CMPK2, CNDP1, CNDP2, COASY, COLGALT1, COLGALT2, COMT, COQ2, COQ3, COQ5, COQ6, COQ7, COX10, COX11, COX15, COX17, COX4I1, COX4I2, COX5A, COX5B, COX6A1, COX6A2, COX6B1, COX6B2, COX6C, COX7A1, COX7A2, COX7A2L, COX7B, COX7B2, COX7C, COX8A, COX8C, COXFA4, COXFA4L2, CP, CPOX, CPS1, CPT1A, CPT1B, CPT1C, CPT2, CRLS1, CRPPA, CRYL1, CS, CSAD, CSGALNACT1, CSGALNACT2, CTH, CTPS1, CTPS2, CYB5R1, CYB5R2, CYB5R3, CYB5R4, CYB5R5, CYC1, CYP11A1, CYP11B1, CYP11B2, CYP17A1, CYP19A1, CYP1A1, CYP1A2, CYP1B1, CYP21A2, CYP24A1, CYP26A1, CYP26B1, CYP26C1, CYP27A1, CYP27B1, CYP27C1, CYP2A13, CYP2A6, CYP2B6, CYP2C18, CYP2C19, CYP2C8, CYP2C9, CYP2D6, CYP2D7, CYP2E1, CYP2F1, CYP2J2, CYP2R1, CYP2S1, CYP2U1, CYP39A1, CYP3A4, CYP3A5, CYP3A7, CYP3A7-CYP3A51P, CYP46A1, CYP4A11, CYP4A22, CYP4F2, CYP4F3, CYP4F8, CYP51A1, CYP7A1, CYP7B1, CYP8B1, DAD1, DAO, DBH, DBT, DCK, DCT, DCTD, DCTPP1, DCXR, DDC, DDO, DDOST, DEGS1, DEGS2, DERA, DGAT1, DGAT2, DGKA, DGKB, DGKD, DGKE, DGKG, DGKH, DGKI, DGKK, DGKQ, DGKZ, DGLUCY, DGUOK, DHCR24, DHCR7, DHDDS, DHDH, DHFR, DHFR2, DHODH, DHRS11, DHRS3, DHRS4, DHRS4L2, DHRS9, DHTKD1, DLAT, DLD, DLST, DMGDH, DNMT1, DNMT3A, DNMT3B, DOLK, DOLPP1, DOT1L, DPAGT1, DPM1, DPM2, DPM3, DPYD, DPYS, DSE, DTYMK, DUT, EARS2, EBP, ECHDC1, ECHS1, ECI1, ECI2, EHHADH, EHMT1, EHMT2, ELOVL1, ELOVL2, ELOVL3, ELOVL4, ELOVL5, ELOVL6, ELOVL7, ENGASE, ENO1, ENO2, ENO3, ENO4, ENOPH1, ENOSF1, ENPP1, ENPP2, ENPP3, ENPP4, ENPP6, ENPP7, ENTPD1, ENTPD2, ENTPD3, ENTPD4, ENTPD5, ENTPD6, ENTPD8, EOGT, EPHX1, EPHX2, EPRS1, ETHE1, ETNK1, ETNK2, ETNPPL, EXT1, EXT2, EXTL1, EXTL2, EXTL3, EZH1, EZH2, FADS1, FADS2, FAH, FAHD1, FASN, FBP1, FBP2, FCSK, FDFT1, FDPS, FECH, FH, FHIT, FIG4, FKRP, FKTN, FLAD1, FMO1, FMO2, FMO3, FMO4, FMO5, FNTA, FNTB, FOLH1, FPGS, FPGT, FTCD, FUCA1, FUCA2, FUT1, FUT2, FUT3, FUT4, FUT5, FUT6, FUT7, FUT8, FUT9, FXN, G6PC1, G6PC2, G6PC3, G6PD, GAA, GAD1, GAD2, GADL1, GAL3ST1, GALC, GALE, GALK1, GALM, GALNS, GALT, GAMT, GANAB, GANC, GAPDH, GAPDHS, GART, GATM, GBA1, GBA2, GBA3, GBE1, GBGT1, GCAT, GCDH, GCH1, GCK, GCLC, GCLM, GCNT2, GCSH, GDA, GDPD1, GDPD3, GFPT1, GFPT2, GFUS, GGCT, GGCX, GGH, GGPS1, GGT1, GGT5, GGT6, GGT7, GK, GK2, GLA, GLB1, GLCE, GLDC, GLO1, GLS, GLS2, GLUD1, GLUD2, GLUL, GLYAT, GLYCTK, GMDS, GMPPA, GMPPB, GMPR, GMPR2, GMPS, GNE, GNMT, GNPAT, GNPDA1, GNPDA2, GNPNAT1, GNS, GOT1, GOT2, GPAA1, GPAM, GPAT2, GPAT4, GPCPD1, GPD1, GPD1L, GPD2, GPHN, GPI, GPLD1, GPT, GPT2, GPX1, GPX2, GPX3, GPX4, GPX5, GPX6, GPX7, GPX8, GRHPR, GSR, GSS, GSTA1, GSTA2, GSTA3, GSTA4, GSTA5, GSTK1, GSTM1, GSTM2, GSTM3, GSTM4, GSTM5, GSTO1, GSTO2, GSTP1, GSTT1, GSTT2, GSTT2B, GSTZ1, GUCY1A1, GUCY1A2, GUCY1B1, GUCY2C, GUCY2D, GUCY2F, GUK1, GUSB, GXYLT1, GXYLT2, GYG1, GYG2, GYS1, GYS2, H6PD, HAAO, HACD1, HACD2, HACD3, HACD4, HADH, HADHA, HADHB, HAGH, HAL, HAO1, HAO2, HCCS, HDC, HDDC3, HEPH, HEXA, HEXB, HEXD, HGD, HGSNAT, HIBADH, HIBCH, HK1, HK2, HK3, HKDC1, HMBS, HMGCL, HMGCLL1, HMGCR, HMGCS1, HMGCS2, HMOX1, HMOX2, HNMT, HOGA1, HPD, HPGDS, HPRT1, HPSE, HPSE2, HS2ST1, HS3ST1, HS3ST2, HS3ST3A1, HS3ST3B1, HS3ST5, HS6ST1, HS6ST2, HS6ST3, HSD11B1, HSD11B2, HSD17B1, HSD17B10, HSD17B12, HSD17B2, HSD17B3, HSD17B4, HSD17B6, HSD17B7, HSD17B8, HSD3B1, HSD3B2, HSD3B7, HYAL1, HYAL2, HYAL3, HYAL4, HYI, HYKK, ICMT, IDH1, IDH2, IDH3A, IDH3B, IDH3G, IDI1, IDI2, IDNK, IDO1, IDO2, IDS, IDUA, IL4I1, IMPA1, IMPA2, IMPDH1, IMPDH2, INMT, INPP1, INPP4A, INPP4B, INPP5A, INPP5B, INPP5D, INPP5E, INPP5F, INPP5J, INPP5K, INPPL1, IPMK, IPPK, ISYNA1, ITPA, ITPK1, ITPKA, ITPKB, ITPKC, IVD, JMJD7-PLA2G4B, KDSR, KHK, KL, KMO, KMT2A, KMT2B, KMT2C, KMT2D, KMT2E, KMT5A, KMT5B, KMT5C, KYAT1, KYAT3, KYNU, L2HGDH, L3HYPDH, LALBA, LAP3, LARGE1, LARGE2, LCAT, LCLAT1, LCT, LDHA, LDHAL6A, LDHAL6B, LDHB, LDHC, LDHD, LFNG, LHPP, LIPA, LIPC, LIPF, LIPG, LPCAT1, LPCAT2, LPCAT3, LPCAT4, LPGAT1, LPIN1, LPIN2, LPIN3, LPL, LRAT, LRTOMT, LSS, LTA4H, LTC4S, LYPLA1, LYPLA2, MAN1A1, MAN1A2, MAN1B1, MAN1C1, MAN2A1, MAN2A2, MAN2B1, MAN2B2, MAN2C1, MANBA, MAOA, MAOB, MARS2, MAT1A, MAT2A, MAT2B, MBOAT1, MBOAT2, MBOAT7, MCAT, MCCC1, MCCC2, MCEE, MDH1, MDH2, ME1, ME2, ME3, MECR, MFNG, MGAM, MGAM2, MGAT1, MGAT2, MGAT3, MGAT4A, MGAT4B, MGAT4C, MGAT4D, MGAT5, MGAT5B, MGLL, MGST1, MGST2, MGST3, MIF, MINPP1, MIOX, MLYCD, MMAB, MMUT, MOCOS, MOCS1, MOCS2, MOGAT1, MOGAT2, MOGAT3, MOGS, MPI, MPO, MPST, MRI1, MSMO1, MT-ATP6, MT-ATP8, MT-CO1, MT-CO2, MT-CO3, MT-CYB, MT-ND1, MT-ND2, MT-ND3, MT-ND4, MT-ND4L, MT-ND5, MT-ND6, MTAP, MTFMT, MTHFD1, MTHFD1L, MTHFD2, MTHFD2L, MTHFR, MTHFS, MTM1, MTMR1, MTMR14, MTMR2, MTMR3, MTMR4, MTMR6, MTMR7, MTMR8, MTR, MVD, MVK, NADK, NADK2, NADSYN1, NAGA, NAGK, NAGLU, NAGS, NAMPT, NANP, NANS, NAPRT, NAT1, NAT2, NAT8, NDST1, NDST2, NDST3, NDST4, NDUFA1, NDUFA10, NDUFA11, NDUFA12, NDUFA13, NDUFA2, NDUFA3, NDUFA5, NDUFA6, NDUFA7, NDUFA8, NDUFA9, NDUFAB1, NDUFB1, NDUFB10, NDUFB11, NDUFB2, NDUFB3, NDUFB4, NDUFB5, NDUFB6, NDUFB7, NDUFB8, NDUFB9, NDUFC1, NDUFC2, NDUFC2-KCTD14, NDUFS1, NDUFS2, NDUFS3, NDUFS4, NDUFS5, NDUFS6, NDUFS7, NDUFS8, NDUFV1, NDUFV2, NDUFV3, NEU1, NEU2, NEU3, NEU4, NFS1, NIT2, NME1, NME1-NME2, NME2, NME3, NME4, NME6, NME7, NMNAT1, NMNAT2, NMNAT3, NMRK1, NMRK2, NNMT, NNT, NOS1, NOS2, NOS3, NPL, NPR1, NPR2, NQO1, NSD1, NSD2, NSD3, NSDHL, NT5C, NT5C1A, NT5C1B, NT5C1B-RDH14, NT5C2, NT5C3A, NT5C3B, NT5E, NT5M, NTPCR, NUDT12, NUDT16, NUDT2, NUDT5, NUDT9, NUS1, OAT, OCRL, ODC1, OGDH, OGDHL, OGT, OLAH, OPLAH, OTC, OXCT1, OXCT2, OXSM, P4HA1, P4HA2, P4HA3, PAFAH1B1, PAFAH1B2, PAFAH1B3, PAFAH2, PAH, PAICS, PANK1, PANK2, PANK3, PANK4, PAPSS1, PAPSS2, PC, PCBD1, PCBD2, PCCA, PCCB, PCK1, PCK2, PCYOX1, PCYT1A, PCYT1B, PCYT2, PDE10A, PDE11A, PDE1A, PDE1B, PDE1C, PDE2A, PDE3A, PDE3B, PDE4A, PDE4B, PDE4C, PDE4D, PDE5A, PDE6A, PDE6B, PDE6C, PDE6D, PDE6G, PDE6H, PDE7A, PDE7B, PDE8A, PDE8B, PDE9A, PDHA1, PDHA2, PDHB, PDSS1, PDSS2, PDXK, PDXP, PEMT, PFAS, PFKFB1, PFKFB2, PFKFB3, PFKFB4, PFKL, PFKM, PFKP, PGAM1, PGAM2, PGAM4, PGAP1, PGD, PGK1, PGK2, PGLS, PGM1, PGM2, PGM2L1, PGM3, PGP, PGS1, PHGDH, PHOSPHO1, PHOSPHO2, PHYKPL, PI4K2A, PI4K2B, PI4KA, PI4KB, PIGA, PIGB, PIGC, PIGF, PIGG, PIGH, PIGK, PIGL, PIGM, PIGN, PIGO, PIGP, PIGQ, PIGS, PIGT, PIGU, PIGV, PIGW, PIGX, PIGY, PIGZ, PIK3C2A, PIK3C2B, PIK3C2G, PIK3C3, PIK3CA, PIK3CB, PIK3CD, PIK3CG, PIKFYVE, PIP4K2A, PIP4K2B, PIP4K2C, PIP5K1A, PIP5K1B, PIP5K1C, PIP5KL1, PIPOX, PISD, PKLR, PKM, PLA2G10, PLA2G12A, PLA2G12B, PLA2G15, PLA2G1B, PLA2G2A, PLA2G2C, PLA2G2D, PLA2G2E, PLA2G2F, PLA2G3, PLA2G4A, PLA2G4B, PLA2G4C, PLA2G4D, PLA2G4E, PLA2G4F, PLA2G5, PLA2G6, PLA2G7, PLAAT3, PLB1, PLCB1, PLCB2, PLCB3, PLCB4, PLCD1, PLCD3, PLCD4, PLCE1, PLCG1, PLCG2, PLCH1, PLCH2, PLCZ1, PLD1, PLD2, PLD3, PLD4, PLOD1, PLOD2, PLOD3, PLPP1, PLPP2, PLPP3, PLPP4, PLPP5, PMM1, PMM2, PMVK, PNLIP, PNLIPRP1, PNLIPRP2, PNLIPRP3, PNMT, PNP, PNPLA2, PNPLA3, PNPLA4, PNPLA6, PNPLA7, PNPO, POFUT1, POFUT2, POGLUT1, POMGNT1, POMGNT2, POMK, POMT1, POMT2, PPA1, PPA2, PPAT, PPCDC, PPCS, PPOX, PPT1, PPT2, PRDM2, PRDM6, PRDM7, PRDM9, PRODH, PRODH2, PRPS1, PRPS1L1, PRPS2, PRUNE1, PRXL2B, PSAT1, PSPH, PSTK, PTDSS1, PTDSS2, PTEN, PTGDS, PTGES, PTGES2, PTGES3, PTGIS, PTGS1, PTGS2, PTS, PYCR1, PYCR2, PYCR3, PYGB, PYGL, PYGM, QDPR, QPRT, RBKS, RCE1, RDH10, RDH11, RDH12, RDH16, RDH5, RDH8, RENBP, RETSAT, RFK, RFNG, RGN, RIMKLA, RIMKLB, RPE, RPE65, RPEL1, RPIA, RPN1, RPN2, RRM1, RRM2, RRM2B, RXYLT1, SACM1L, SARDH, SAT1, SAT2, SC5D, SCD, SCD5, SCLY, SCP2, SDHA, SDHB, SDHC, SDHD, SDR16C5, SDS, SDSL, SELENOI, SEPHS1, SEPHS2, SEPSECS, SETD1A, SETD1B, SETD2, SETD3, SETD7, SETDB1, SETDB2, SETMAR, SGMS1, SGMS2, SGPL1, SGPP1, SGPP2, SGSH, SHMT1, SHMT2, SI, SLC27A5, SLC33A1, SMOX, SMPD1, SMPD2, SMPD3, SMPD4, SMS, SOAT1, SOAT2, SORD, SPAM1, SPHK1, SPHK2, SPR, SPTLC1, SPTLC2, SPTLC3, SQLE, SQOR, SRD5A1, SRD5A2, SRD5A3, SRM, SRR, ST20-MTHFS, ST3GAL1, ST3GAL2, ST3GAL3, ST3GAL4, ST3GAL5, ST3GAL6, ST6GAL1, ST6GAL2, ST6GALNAC3, ST6GALNAC4, ST6GALNAC5, ST6GALNAC6, ST8SIA1, ST8SIA5, STS, STT3A, STT3B, SUCLA2, SUCLG1, SUCLG2, SULT1E1, SULT2A1, SULT2B1, SUOX, SUV39H1, SUV39H2, SYNJ1, SYNJ2, TALDO1, TAT, TBXAS1, TCIRG1, TDO2, TECR, TH, THEM4, THEM5, THTPA, TK1, TK2, TKFC, TKT, TKTL1, TKTL2, TM7SF2, TMEM86B, TMLHE, TPH1, TPH2, TPI1, TPK1, TPMT, TPO, TREH, TST, TUSC3, TXNDC12, TXNRD1, TXNRD2, TXNRD3, TYMP, TYMS, TYR, TYRP1, UAP1, UAP1L1, UCK1, UCK2, UCKL1, UGCG, UGDH, UGP2, UGT1A1, UGT1A10, UGT1A3, UGT1A4, UGT1A5, UGT1A6, UGT1A7, UGT1A8, UGT1A9, UGT2A1, UGT2A2, UGT2A3, UGT2B10, UGT2B11, UGT2B15, UGT2B17, UGT2B28, UGT2B4, UGT2B7, UGT8, UMPS, UPB1, UPP1, UPP2, UPRT, UQCR10, UQCR11, UQCRB, UQCRC1, UQCRC2, UQCRFS1, UQCRH, UQCRHL, UQCRQ, URAD, UROC1, UROD, UROS, UST, UXS1, VKORC1, VKORC1L1, VNN1, VNN2, XDH, XYLB, XYLT1, XYLT2, ZMPSTE24
Column: 41419_2022_5358_MOESM6_ESM.xlsx-2_UpregMetaboGenes-KEGG2019_metabolism_genes
Caption: MHIGH cells in each dataset using the 2019 KEGG list of 1586 metabolic elements [**4**]  Supplemental Table S4

Genes (785): AACS, AASS, ACAA1, ACAA2, ACACB, ACAD8, ACADM, ACADS, ACADVL, ACAT1, ACAT2, ACER3, ACHE, ACLY, ACO1, ACO2, ACOT1, ACOT2, ACOT8, ACOX1, ACOX2, ACOX3, ACP2, ACSBG1, ACSF3, ACSL3, ACSS1, ACSS2, ACSS3, ACY1, ACYP1, ACYP2, ADA, ADCY3, ADH5, ADI1, ADK, ADPGK, ADPRM, ADSS1, ADSS2, AGA, AGK, AGL, AGPAT1, AGPAT2, AGPAT3, AGPAT5, AGPS, AHCY, AHCYL1, AHCYL2, AK2, AK4, AKR1A1, AKR7A2, ALAS1, ALDH1L1, ALDH2, ALDH3A2, ALDH4A1, ALDH5A1, ALDH6A1, ALDH7A1, ALDH9A1, ALDOA, ALDOC, ALG1, ALG10, ALG10B, ALG11, ALG12, ALG13, ALG14, ALG2, ALG3, ALG5, ALG6, ALG8, ALOX12, AMACR, AMD1, AMDHD2, AMPD2, AMT, APIP, APRT, ASAH1, ASH1L, ASL, ASPNAT, ASS1, ATIC, ATP5F1A, ATP5F1C, ATP5F1D, ATP5F1E, ATP5MC1, ATP5MC2, ATP5MC3, ATP5ME, ATP5MF, ATP5MG, ATP5PB, ATP5PD, ATP6AP1, ATP6V0E1, ATP6V0E2, ATP6V1A, ATP6V1B2, ATP6V1C1, ATP6V1D, ATP6V1E1, ATP6V1H, AUH, B3GALNT1, B3GALNT2, B3GALT1, B3GALT6, B3GAT3, B3GLCT, B3GNT5, B4GALT1, B4GALT4, B4GALT7, BBOX1, BCAT1, BCAT2, BCKDHB, BDH1, BDH2, BLVRA, BLVRB, BPNT2, CA12, CA13, CA2, CA3, CAD, CAMKMT, CANT1, CAT, CBR1, CBR3, CBS, CDIPT, CDS2, CEPT1, CERS1, CERS2, CERS4, CERS5, CES2, CHAC2, CHDH, CHKA, CHPF, CHPF2, CHPT1, CHST10, CHST12, CHST14, CHST15, CHST2, CHST3, CHST7, CHSY1, CKB, CMAS, CMPK1, CNDP2, COASY, COMT, COQ2, COQ3, COQ5, COQ6, COQ7, COX10, COX11, COX17, COX5A, COX5B, COX6B1, COX6C, COX7A1, COX7B, COX8A, COXFA4, CP, CPS1, CPT2, CRLS1, CRYL1, CS, CSGALNACT1, CTH, CTPS2, CYB5R1, CYB5R2, CYC1, CYP27A1, CYP2F1, CYP2J2, CYP2U1, CYP46A1, CYP51A1, DAD1, DCK, DCTD, DCTPP1, DCXR, DDO, DDOST, DEGS1, DERA, DGKA, DGKG, DGKZ, DHCR24, DHCR7, DHDDS, DHFR, DHFR2, DHRS11, DHRS3, DHRS4, DHRS4L2, DHTKD1, DLAT, DLD, DLST, DOLK, DOLPP1, DPAGT1, DPM1, DPM2, DPM3, DPYD, DTYMK, DUT, EARS2, ECHDC1, ECHS1, ECI1, ECI2, ELOVL1, ELOVL2, ELOVL5, ELOVL6, ENGASE, ENO1, ENO3, ENOPH1, ENPP6, ENTPD2, ENTPD5, ENTPD6, EPHX1, EPHX2, EPRS1, ETHE1, EXT2, EXTL2, EXTL3, FADS1, FADS2, FAH, FCSK, FDFT1, FDPS, FECH, FH, FIG4, FKRP, FKTN, FMO4, FNTA, FNTB, FPGS, FPGT, FUCA1, FUCA2, FUT8, G6PC3, G6PD, GAA, GALC, GALE, GALK1, GALM, GALNS, GAMT, GANAB, GAPDH, GAPDHS, GART, GATM, GBA1, GBE1, GCAT, GCDH, GCSH, GFPT2, GGCT, GGH, GGT7, GK, GLB1, GLDC, GLO1, GLS, GLUD1, GLUL, GMDS, GMPPA, GMPPB, GMPR, GMPR2, GMPS, GNPDA1, GNPNAT1, GNS, GOT1, GOT2, GPAA1, GPAM, GPAT2, GPAT4, GPD1L, GPD2, GPHN, GPI, GPT2, GPX1, GPX3, GPX4, GPX7, GPX8, GRHPR, GSR, GSS, GSTK1, GSTM2, GSTM4, GSTM5, GSTO1, GSTP1, GSTT1, GSTZ1, GUK1, GUSB, GXYLT1, GYG1, GYG2, GYS1, H6PD, HACD2, HACD3, HADH, HADHA, HADHB, HAGH, HCCS, HDDC3, HEXA, HEXB, HGSNAT, HIBADH, HIBCH, HK1, HMBS, HMGCL, HMGCR, HMGCS1, HMOX2, HNMT, HS2ST1, HS3ST1, HS3ST3A1, HS3ST3B1, HS6ST1, HS6ST2, HSD17B1, HSD17B10, HSD17B12, HSD17B4, HSD17B6, HSD17B8, HSD3B7, HYAL2, HYI, ICMT, IDH1, IDH3A, IDH3B, IDH3G, IDI1, IDNK, IDS, IDUA, IMPA1, IMPDH1, IMPDH2, INPP4A, INPP4B, INPP5B, INPP5D, INPP5K, INPPL1, ISYNA1, ITPA, ITPK1, ITPKB, ITPKC, IVD, KDSR, KHK, KMT5A, KYAT1, KYAT3, L3HYPDH, LAP3, LCAT, LCLAT1, LDHA, LFNG, LHPP, LIPA, LIPG, LPCAT1, LPCAT3, LPCAT4, LPIN2, LPL, LSS, LTA4H, LYPLA1, MAN1A2, MAN1B1, MAN1C1, MAN2A1, MAN2A2, MAN2B1, MAN2B2, MAN2C1, MANBA, MAOA, MAOB, MAT2B, MBOAT2, MBOAT7, MCAT, MCCC1, MCCC2, MCEE, MDH1, MDH2, MECR, MGAT1, MGAT2, MGAT4B, MGAT5B, MGLL, MGST1, MGST2, MINPP1, MMAB, MMUT, MOCS1, MOCS2, MOGS, MPI, MPST, MRI1, MSMO1, MTHFD1, MTHFD1L, MTHFD2, MTHFD2L, MTHFS, MTM1, MTMR14, MTMR3, MTR, MVD, MVK, NADK, NADSYN1, NAGA, NAGLU, NAMPT, NANP, NANS, NDST1, NDUFA1, NDUFA10, NDUFA11, NDUFA12, NDUFA13, NDUFA2, NDUFA3, NDUFA6, NDUFA7, NDUFA8, NDUFA9, NDUFAB1, NDUFB1, NDUFB10, NDUFB2, NDUFB3, NDUFB4, NDUFB5, NDUFB7, NDUFB9, NDUFC1, NDUFC2-KCTD14, NDUFS1, NDUFS3, NDUFS4, NDUFS6, NDUFS7, NDUFS8, NDUFV1, NDUFV2, NDUFV3, NEU1, NFS1, NIT2, NME2, NME3, NME4, NME7, NNMT, NNT, NOS2, NPL, NSDHL, NT5C, NT5C3B, NT5E, NTPCR, NUDT12, NUDT16, NUDT2, NUDT5, NUDT9, OAT, OCRL, OGDH, OPLAH, OXCT1, OXSM, P4HA1, P4HA2, PAFAH1B1, PAFAH1B3, PAICS, PANK2, PANK4, PCCA, PCCB, PCK2, PCYOX1, PCYT1A, PCYT2, PDE1C, PDE3A, PDE4A, PDE4B, PDE7B, PDE8A, PDE8B, PDHA1, PDHB, PDXK, PEMT, PFAS, PFKFB2, PFKFB3, PFKL, PFKM, PFKP, PGAM1, PGAM2, PGAM4, PGK1, PGLS, PGM1, PGM2, PGM3, PGS1, PHGDH, PI4K2B, PI4KB, PIGA, PIGB, PIGC, PIGF, PIGG, PIGH, PIGK, PIGL, PIGM, PIGN, PIGO, PIGP, PIGQ, PIGS, PIGT, PIGU, PIGV, PIGW, PIGY, PIGZ, PIK3C2A, PIK3C3, PIK3CB, PIKFYVE, PIP4K2B, PIP5K1C, PIPOX, PKM, PLA2G12A, PLA2G15, PLA2G4A, PLA2G4C, PLA2G5, PLAAT3, PLCB3, PLCD1, PLCD3, PLCE1, PLCG1, PLCH1, PLD1, PLD2, PLD3, PLOD1, PLOD2, PLOD3, PLPP1, PLPP3, PMM1, PMM2, PMVK, PNP, PNPLA2, PNPLA3, PNPLA4, PNPLA6, PNPLA7, POFUT1, POFUT2, POGLUT1, POMGNT1, POMT1, POMT2, PPA2, PPAT, PPCDC, PPCS, PPOX, PPT1, PPT2, PRODH, PRPS1, PRPS2, PRXL2B, PSAT1, PSPH, PSTK, PTDSS1, PTDSS2, PTGES2, PTGS1, PYCR1, PYCR2, PYGB, PYGL, QDPR, RBKS, RCE1, RDH10, RDH11, RDH5, RETSAT, RFK, RFNG, RIMKLB, RPE, RPE65, RPIA, RPN1, RPN2, RRM1, RRM2B, SACM1L, SAT1, SAT2, SCD, SCLY, SCP2, SDHA, SDHB, SDHC, SDHD, SDSL, SELENOI, SEPHS1, SEPHS2, SETD1A, SETD3, SETD7, SGMS2, SGPL1, SGPP1, SGSH, SHMT1, SHMT2, SLC27A5, SLC33A1, SMOX, SMPD1, SMPD2, SMPD4, SMS, SOAT1, SORD, SPHK2, SPR, SPTLC1, SQLE, SRD5A1, SRM, SRR, ST20-MTHFS, ST3GAL3, ST3GAL4, ST6GALNAC4, ST6GALNAC6, STS, STT3A, STT3B, SUCLA2, SUCLG2, SUOX, SUV39H1, SYNJ2, TCIRG1, TECR, THTPA, TK1, TK2, TKFC, TKT, TMLHE, TPI1, TPK1, TST, TXNDC12, TXNRD2, TYMS, UAP1, UAP1L1, UCK1, UCKL1, UGCG, UGP2, UMPS, UPP1, UPRT, UQCR10, UQCR11, UQCRC1, UQCRC2, UQCRFS1, UQCRQ, UROD, UXS1, VKORC1, VKORC1L1, XYLB, XYLT2, ZMPSTE24
Column: 41419_2022_5358_MOESM6_ESM.xlsx-2_UpregMetaboGenes-Metabolism_genes_OE_in_M-HIGH_cells_from_N-S_dataset
Caption: MHIGH cells in each dataset using the 2019 KEGG list of 1586 metabolic elements [**4**]  Supplemental Table S4

Genes (668): ACAA1, ACAD8, ACADVL, ACER3, ACHE, ACLY, ACO1, ACO2, ACOT1, ACOT2, ACOT7, ACOT8, ACOX3, ACP2, ACSF3, ACSL3, ACSL4, ACSS2, ACSS3, ACY1, ACYP2, ADCY6, ADCY8, ADCY9, ADH5, ADI1, ADK, ADPGK, ADSL, ADSS1, ADSS2, AFMID, AGK, AGPAT1, AGPAT2, AGPAT3, AGPAT4, AGPAT5, AGPS, AHCY, AHCYL1, AHCYL2, AK2, AK3, AKR1B1, AKR1C3, AKR7A2, ALAD, ALAS1, ALDH18A1, ALDH1B1, ALDH3A2, ALDH3B1, ALDH4A1, ALDH6A1, ALDH9A1, ALDOA, ALG1, ALG12, ALG13, ALG14, ALG2, ALG3, ALG8, ALPL, AMACR, AMD1, AMDHD2, AMPD2, AMPD3, APIP, ARG2, ARSA, ARSB, ASAH1, ASH1L, ASL, ASNS, ATIC, ATP6AP1, ATP6V0A1, ATP6V0D1, ATP6V0E2, ATP6V1A, ATP6V1B2, ATP6V1C1, ATP6V1D, ATP6V1E1, ATP6V1H, AUH, B3GALT4, B3GALT6, B3GAT1, B3GAT3, B3GNT5, B4GALT1, B4GALT2, B4GALT3, B4GALT4, B4GALT7, BBOX1, BCAT1, BCAT2, BCKDHA, BCKDHB, BLVRA, BLVRB, BPNT2, CA12, CA13, CA5B, CA9, CAD, CANT1, CARNMT1, CAT, CBR1, CBS, CDIPT, CDO1, CDS2, CERS1, CERS2, CERS4, CERS5, CERS6, CES2, CH25H, CHAC1, CHAC2, CHDH, CHKA, CHPF, CHPF2, CHPT1, CHST1, CHST10, CHST12, CHST2, CHST3, CHST6, CHST7, CHSY1, CMAS, CMPK1, CNDP2, COASY, COMT, COQ3, COQ5, COQ6, COQ7, COX7A2L, CP, CPS1, CPT1A, CPT1C, CPT2, CRLS1, CRPPA, CSGALNACT1, CSGALNACT2, CYB5R1, CYB5R2, CYB5R3, CYB5R5, CYP27B1, CYP2J2, CYP2R1, CYP51A1, DBT, DCK, DCTD, DCTPP1, DDO, DDOST, DEGS1, DGAT1, DGAT2, DGKA, DGKD, DGKI, DGKZ, DHCR7, DHDDS, DHFR2, DHODH, DHRS3, DHRS4, DHRS4L2, DLAT, DLST, DNMT1, DNMT3A, DOLK, DOLPP1, DOT1L, DPAGT1, DPM2, DPYD, DTYMK, EARS2, EBP, ECHDC1, ECI1, ECI2, EHMT1, EHMT2, ELOVL1, ELOVL2, ELOVL5, ENO1, ENO2, ENOPH1, ENTPD4, ENTPD5, ENTPD6, EPHX1, EPRS1, ETHE1, ETNK2, EXT1, EXT2, EXTL3, EZH1, FADS1, FADS2, FAH, FAHD1, FECH, FIG4, FKRP, FKTN, FLAD1, FNTA, FNTB, FPGS, FUCA1, FUCA2, G6PD, GAA, GALC, GALE, GALK1, GALNS, GALT, GAMT, GANAB, GANC, GAPDH, GART, GBA1, GBA2, GBE1, GCLC, GCLM, GCNT2, GCSH, GFPT2, GFUS, GGCX, GGPS1, GLB1, GLCE, GLDC, GLO1, GLS, GLS2, GLUD1, GLUD2, GLUL, GMDS, GMPPA, GMPR, GMPR2, GNE, GNPDA1, GNPNAT1, GNS, GOT2, GPAA1, GPAT4, GPCPD1, GPD2, GPHN, GPI, GPT, GPT2, GPX1, GPX8, GRHPR, GSR, GSS, GSTK1, GSTM1, GSTT1, GSTT2, GSTZ1, GUCY1A2, GUCY1B1, GUK1, GUSB, GXYLT2, GYG1, GYS1, H6PD, HACD2, HACD3, HADHA, HADHB, HAGH, HCCS, HDDC3, HEPH, HEXA, HEXB, HEXD, HGD, HGSNAT, HIBCH, HK1, HK2, HMBS, HMGCL, HMOX1, HMOX2, HNMT, HPRT1, HS2ST1, HS3ST3B1, HS6ST1, HSD17B10, HSD17B12, HSD17B4, HSD3B7, HYAL2, ICMT, IDH2, IDH3B, IDH3G, IDS, IMPA1, IMPA2, IMPDH1, IMPDH2, INPP1, INPP4A, INPP5B, INPP5E, INPP5F, INPP5K, INPPL1, IPPK, ISYNA1, ITPA, ITPK1, ITPKB, ITPKC, IVD, KDSR, KHK, KMT5B, KYAT1, LCAT, LDHA, LHPP, LIPA, LPCAT1, LPCAT3, LPCAT4, LPIN1, LPL, LYPLA1, LYPLA2, MAN1B1, MAN1C1, MAN2A1, MAN2A2, MAN2B1, MAN2B2, MAN2C1, MAOA, MAOB, MARS2, MAT2A, MAT2B, MBOAT2, MBOAT7, MCAT, MCCC1, MCCC2, MCEE, MDH1, ME2, ME3, MECR, MGAM, MGAT1, MGAT2, MGAT3, MGAT4B, MGLL, MGST1, MLYCD, MMUT, MOCS1, MOCS2, MOGS, MPI, MPST, MRI1, MTAP, MTHFD1, MTHFD1L, MTHFD2L, MTHFR, MTHFS, MTMR1, MTMR14, MTMR2, MTMR3, MTR, MVK, NADK, NADSYN1, NAGK, NAGLU, NAMPT, NANS, NDST1, NDST2, NDUFA10, NDUFA13, NDUFS2, NDUFV1, NEU1, NFS1, NIT2, NME2, NME3, NME6, NME7, NNMT, NPR2, NSD1, NSD3, NSDHL, NT5E, NTPCR, NUDT12, NUDT16, NUDT2, NUDT5, NUDT9, NUS1, OCRL, OGDH, OGT, OXCT1, P4HA2, PAFAH1B1, PAFAH1B2, PAFAH2, PAICS, PANK2, PANK4, PC, PCBD2, PCCB, PCK2, PCYOX1, PCYT1A, PCYT2, PDE4A, PDE4B, PDE4D, PDE6B, PDE6D, PDE8A, PDE8B, PDHA1, PDHB, PDXK, PDXP, PFKFB2, PFKFB3, PFKFB4, PFKL, PFKM, PFKP, PGAM2, PGAP1, PGK1, PGM2, PGM2L1, PGM3, PGS1, PHOSPHO2, PI4K2A, PI4K2B, PI4KA, PI4KB, PIGB, PIGC, PIGG, PIGH, PIGK, PIGL, PIGM, PIGO, PIGP, PIGQ, PIGS, PIGT, PIGU, PIGV, PIK3C2A, PIK3CA, PIK3CB, PIP4K2A, PIP4K2B, PIP4K2C, PIP5K1A, PIP5K1C, PISD, PLA2G12A, PLA2G15, PLA2G4C, PLA2G5, PLAAT3, PLB1, PLCB1, PLCB3, PLCD1, PLCD3, PLCG1, PLCH1, PLD1, PLD3, PLOD1, PLOD2, PLOD3, PLPP1, PLPP3, PMM1, PMM2, PMVK, PNP, PNPLA2, PNPLA6, PNPO, POFUT1, POFUT2, POGLUT1, POMGNT1, POMT1, POMT2, PPA1, PPCDC, PPOX, PPT1, PPT2, PRDM2, PRPS1, PRPS2, PRUNE1, PSPH, PTDSS1, PTDSS2, PTGDS, PTGES2, PTGS2, PTS, PYCR1, PYCR2, PYCR3, PYGB, PYGL, QDPR, QPRT, RCE1, RDH10, RDH11, RDH5, RETSAT, RFK, RFNG, RGN, RPE, RPIA, RPN1, RPN2, RRM1, RRM2B, SACM1L, SAT1, SCD, SDHA, SDHC, SDS, SDSL, SEPHS2, SEPSECS, SETD1A, SETD3, SETDB1, SGMS1, SGPL1, SGPP1, SGSH, SHMT2, SLC27A5, SLC33A1, SMOX, SMPD1, SMPD4, SMS, SOAT1, SORD, SPHK1, SPHK2, SPTLC1, SPTLC2, SRD5A1, ST3GAL1, ST3GAL2, ST3GAL3, ST3GAL4, ST3GAL5, ST6GALNAC4, ST6GALNAC6, STS, STT3A, STT3B, SUCLG1, SUOX, SYNJ2, TALDO1, TCIRG1, TDO2, TECR, THEM4, THTPA, TK2, TKFC, TKT, TM7SF2, TPK1, TPMT, TXNDC12, TXNRD1, TXNRD2, UAP1, UAP1L1, UCK1, UCK2, UCKL1, UGCG, UGDH, UGP2, UMPS, UPP1, UPRT, UROD, UXS1, VKORC1, VKORC1L1, ZMPSTE24
Column: 41419_2022_5358_MOESM6_ESM.xlsx-2_UpregMetaboGenes-Metabolism_genes_OE_in_M-HIGH_cells_from_D-S_dataset
Caption: MHIGH cells in each dataset using the 2019 KEGG list of 1586 metabolic elements [**4**]  Supplemental Table S4

Paper: PMC9618559 (part 1 of 2)
